Source: Rummagene, which extracts columns of genes from supplementary tables. Genes are given as human symbols even where the study used another organism, and not in the table's order.

Genes (49): CLMP, KDM2B, UFM1, NOD2, MYO5C, KANK2, CALHM1, GOLIM4, TRIO, NT5DC2, DKK4, KLF13, BCL3, ABCG1, DAB1, B3GNT7, AKAP10, CPT1A, AHDC1, VPS25, ZC3H3, ACOX2, RNF145, RARA, ABAT, LOXL2, SLC9A1, TRIM8, IL32, TNIP2, HIVEP2, FGF12, DHCR24, DENND4B, SLC41A1, LGALS3BP, SBNO2, PIK3IP1, RALB, CACNA2D3, RPS6KA2, SOCS3, PHGDH, DAPK2, SLC1A5, DPF1, MIDEAS, SREBF1, CHLSN
Column: pmed.1002215.s026.xlsx-Suppl_Table_8-Unnamed_3
Caption: Complete list of results for all methylome-wide significant CpGs is available in **S8 Table**  Three-way association results of CpGs, expression levels of nearby annotated genes, and BMI.(XLSX)  Click here for additional data file

Genes (77): SLIT1, IL32, RPTOR, GOLIM4, PLCH1, CARNS1, AKAP10, LGALS3BP, C6orf136, AHDC1, RPS6KA2, CHLSN, MSMO1, PIK3IP1, GNAI2, DHCR24, CPSF4L, SLC9A1, DAB1, KANK2, IRF8, NOD2, B3GNT7, ANGPT4, SYNGAP1, MIDEAS, SPRY4, DPF1, VPS25, DENND4B, CPT1A, SLC1A5, NFASC, RNF145, ZC3H3, NT5DC2, SLC45A3, FGF12, HIVEP2, SLC7A5, SLC41A1, TNIP2, ANKRD33B, SBNO2, CACNA2D3, SLC7A11, UFM1, LOXL2, KLF13, ABCG1, TRIM8, SOCS3, ATP8B4, MAN2A2, RBM20, CLMP, PHGDH, USP22, PTPRS, BCL3, MYO5C, SAMD12, JAK3, CALHM1, CHRNG, TRIO, RALB, SYNGR1, PLD4, ABAT, ACOX2, DAPK2, SREBF1, KDM2B, DKK4, SERPINE3, RARA
Column: pmed.1002215.s019.xlsx-Suppl_Table_1-Unnamed_1; pmed.1002215.s020.xlsx-Suppl_Table_2-Unnamed_1; pmed.1002215.s021.xlsx-Suppl_Table_3-Unnamed_1; pmed.1002215.s023.xlsx-Suppl_Table_5-Unnamed_1
Caption: model (p < 1.2 × 10−7; full list and regression coefficients are provided in **S1 Table**)  Complete list of methylome-wide significant (p-value < 1.2 × 10−7) CpGs associated with BMI in the FHS-LBC meta-analysis.(XLSX)  Click here for additional data file

Genes (12): DHCR24, MYO5C, SYNGAP1, SLC7A11, ABCG1, MAN2A2, SYNGR1, CPT1A, PHGDH, SREBF1, SLC1A5, CHLSN
Column: pmed.1002215.s032.xlsx-Suppl_Table_14-Unnamed_1
Caption: Overlap between replicated BMI-related CpGs and metabolites as reported from the KORA cohort [86].(XLSX)  Click here for additional data file

Genes (51): DAPK2, DPF1, AHDC1, SOCS3, BCL3, NOD2, GOLIM4, VPS25, CPT1A, TRIM8, SLC9A1, PHGDH, SREBF1, RALB, FGF12, ACOX2, ABAT, PIK3IP1, USP22, DAB1, KANK2, B3GNT7, CACNA2D3, RARA, DHCR24, DKK4, NT5DC2, SBNO2, KLF13, SLC1A5, KDM2B, SLC41A1, CALHM1, LOXL2, TRIO, SERPINE3, HIVEP2, CHLSN, LGALS3BP, CLMP, AKAP10, TNIP2, RNF145, UFM1, DENND4B, ZC3H3, MYO5C, ABCG1, MIDEAS, CARNS1, RPS6KA2
Column: pmed.1002215.s028.xlsx-Suppl_Table_10-Unnamed_8; pmed.1002215.s030.xlsx-Suppl_Table_12-Unnamed_1; pmed.1002215.s025.xlsx-Suppl_Table_7-Unnamed_1
Caption: SREBF1 locus methylation in adrenal gland, the potential tissue of effect, is unknown. See **S10 Table**  Results from the forward Mendelian randomization (DNA methylation affecting BMI) for the 83 replicated CpGs.(XLSX)  Click here for additional data file

Genes (12): USP22, B3GNT7, NT5DC2, KANK2, RALB, KDM2B, ABCG1, DKK4, RARA, DENND4B, DPF1, ABAT
Column: pmed.1002215.s031.xlsx-Suppl_Table_13-Unnamed_1
Caption: from 1,814 participants in the KORA cohort (Kooperative Gesundheitsforschung in der Region Augsburg) [86] (**S13 Table**)  Sensitivity analyses for the reverse Mendelian randomization for the 16 implicated CpGs using the FTO locus SNP instrumental variable.(XLSX)  Click here for additional data file

Paper: PMC5240936
